Gene lists read by software from the paper's tables and supplementary files (Rummagene). Names were converted to human gene symbols, whatever the organism studied; row order is not kept.

Genes (11): DNAJC10 CNOT4 HSPB1 MPHOSPH6 NME8 NUP35 PEMT RASD1 DBX1 HSPB8 HSD17B2
Column: EVA-12-1971.nxml--LG
Caption: inversions, there were other noticeable peaks of elevated divergence on LGs 4, 8, 9, **1**  Significant outlier peaks and the genes annotated within these regionsNLRC3GPIMUC2FSHRSMARCAL1ESR2SYNE2

Genes (7): GPI NLRC3 SYNE2 SMARCAL1 ESR2 MUC2 FSHR
Column: EVA-12-1971.nxml--Gene_name
Caption: inversions, there were other noticeable peaks of elevated divergence on LGs 4, 8, 9, **1**  Significant outlier peaks and the genes annotated within these regionsNLRC3GPIMUC2FSHRSMARCAL1ESR2SYNE2

Paper: PMC6824067
